Source: Rummagene, which extracts columns of genes from supplementary tables. Genes are given as human symbols even where the study used another organism, and not in the table's order.

Genes (6): MUC2 TLR4 IL6 IL10 GAPDH TJP1
Column: mmc1.docx-0-Gene
Caption: Supplementary data 1

Paper: PMC8593598
